Source: Rummagene, which extracts columns of genes from supplementary tables. Genes are given as human symbols even where the study used another organism, and not in the table's order.

Genes (14): CDX2, E2F6, EP300, GATA6, HEY1, HNF4A, MYC, REST, SMARCC1, SPI1, STAT1, TAF1, TCF7L2, YY1
Column: cjh-37-07-585.nxml--核心靶标
Caption: 由核心靶标情况表（**表2**  急性B淋巴细胞白血病差异microRNA的核心靶标情况表CDX2HNF4AGATA6HEY1TCF7L2USF-1NF-κBNRSFp300XISTPU.1TAF1YY1c-MYCE2F6MYCBAF155HA-E2F1Ini1STAT1

Paper: PMC7365002
